Paper: PMC3145576
Source: Rummagene, which extracts columns of genes from supplementary tables. Genes are given as human symbols even where the study used another organism, and not in the table's order.

Column: 1465-9921-12-94.nxml--Unnamed_1
Caption: C3 mice were previously subjected to an identical exposure protocol as JF1 mice [**2**]  Time response in JF1 and C3 mice after single instillation of 20 μg Printex 90: BAL cell differentials and protein markers expressed in lung tissue at day 1 and day 7PMNMacrophagesLymphocytesIL1BTNFIL4CCL22F7vWFIL18VEGFCSF1CCL11CCL5CCL9CD40LCCL4XCL1CXCL5CCL3F3FGF2EDN1APCSFGATHPO
Genes (21): APCS, CCL11, CCL22, CCL3, CCL4, CCL5, CD40LG, CSF1, CXCL5, EDN1, F3, F7, FGA, FGF2, IL18, IL1B, IL4, THPO, TNF, VEGFA, XCL1
